Paper: PMC11627346
Source: Rummagene, which extracts columns of genes from supplementary tables. Genes are given as human symbols even where the study used another organism, and not in the table's order.

Column: LI-41-464.nxml-Table_3-Associated_gene
Genes (12): SPINK5, IL6R, CARD11, PGM3, PEPD, TYK2, IL6ST, ZNF341, ERBIN, DOCK8, WAS, STAT3
